Paper: PMC7889382
Source: Rummagene, which extracts columns of genes from supplementary tables. Genes are given as human symbols even where the study used another organism, and not in the table's order.

Column: JO2021-6657397.nxml--Gene_symbol
Caption: maximal subtrees of the genes included in the simplified (twice) model is shown in **Table 3**  Minimal depths of variables in the simplified (twice) random survival forest modelSNED1ESM1MARCOFAM46CLMO2HAUS8TTC13ADNP2RSBN1LRAVER2SNORA21PNRC1PJA1
Genes (12): ACER3, ANKRD27, CAVIN3, GIT1, IGDCC3, JUNB, JUP, MCMBP, NUP50, NVL, PLAT, TDO2

Column: JO2021-6657397.nxml--Gene_symbol_1
Genes (12): ADNP2, ESM1, HAUS8, LMO2, MARCO, PJA1, PNRC1, RAVER2, RSBN1L, SNED1, TENT5C, TTC13

Column: 6657397.f1.docx-0-Table_S1_Common_stage_II_colorectal_cancer_recurrence_associated_genes_1
Caption: Figure S1: schematic diagram of random survival forest model. Figure S2: protein-protein interaction network of the selected 479 enes. Figure S3: Venn diagram of the included genes in both models. Table S1: common stage II colorectal cancer recurrence associated genes  Click here for additional data file
Genes (39): ADAM23, ADAP2, CD80, CHI3L2, COA7, CTF1, CTSB, DDX52, EPOR, ERCC6L2, ESPNL, FGD2, FGF1, FGF4, GLP1R, IGFBP3, INTS2, KIF7, KRT81, METTL8, NAA25, NPR2, OR1I1, OTULIN, PAOX, PNRC1, POU2F1, PPARGC1B, PPP1R11, RETN, RMI1, RSF1, SIGLEC7, SLF1, SNCA, TDO2, TRIM33, ZBTB44, ZDHHC23

Column: 6657397.f1.docx-0-Table_S1_Common_stage_II_colorectal_cancer_recurrence_associated_genes_4
Genes (40): ALMS1, ARHGAP32, BPGM, CD300C, CHST1, CLDN6, CLEC4F, CLSTN3, DENND4C, DNAJC24, EI24, FCN1, GMCL1, GPR65, H2AC15, HAUS8, IGFL1, KLHL42, MED7, NCR3, NHLRC2, NOL7, PHAX, PRPH2, R3HDML, RAD1, RAPGEF6, RBM15, RHOJ, SCAI, SHTN1, SIRT2, TM4SF18, TM4SF4, TMEM59L, TOPBP1, UBA5, VTI1A, WAS, XCR1

Column: 6657397.f1.docx-0-Table_S1_Common_stage_II_colorectal_cancer_recurrence_associated_genes_7
Genes (38): ARMCX6, BRWD1, COX11, CSRP1, DNAJB5, DNAJC9, ECE1, FAM110D, FAM204A, FEZ1, FPR1, GEN1, GTF3C4, HOOK1, HSD17B14, IQCJ-SCHIP1, JMY, KCNS2, LRIG2, LRRC71, LRRN4CL, LYRM7, MCMBP, MTMR12, PCBP1, SEC22B, SHQ1, SLC35A3, SYNPO2L, SYT2, TIAL1, TRIOBP, TTF1, WDR45B, WNT5A, ZBTB21, ZNF143, ZNF507

Column: 6657397.f1.docx-1-Gene_symbol
Genes (39): ADAMTS5, ARHGAP24, ARPC1B, ASCL2, BAG1, CALM1, COMMD2, CYB5R3, FLVCR1, GNB2, GNG2, GPBP1, HCFC1R1, IGFBP7, ITGA11, KIFC2, KLHL8, LIG3, LMCD1, LMNA, LRRC8B, MPHOSPH9, MRPL42, NOL11, OLAH, PDZD8, PIP4K2A, PJA1, PLD3, PRKAG3, PRRX2, RAD23B, RGS2, TET3, TMEM209, TRIM2, TTC13, VSIG4, ZBTB2

Column: 6657397.f1.docx-1-Gene_symbol_1
Genes (38): ADNP2, ATOSB, BEST1, BRIP1, C1QB, CDKN2A, DYRK1A, FBXO33, FOLR2, GAL3ST4, GJB4, GK5, GLI1, GNA15, GPR62, GTF2A2, IGDCC3, LURAP1, MCEMP1, MKLN1, MPG, NSRP1, NUP50, PRDM10, PROCA1, PRR14L, RAVER2, RBPMS, RNF103, SCARA3, SDHC, SHISA4, SUV39H2, TMEM268, TMEM68, TUSC3, ZFYVE1, ZNF565

Column: 6657397.f1.docx-1-Gene_symbol_2
Genes (34): ADGRG3, APOBEC3A_B, ATP1B2, BCCIP, BDP1, BST1, CCDC186, CCDC43, CCDC8, CDC34, CEP192, CEP95, CSF1R, DOK2, EXOSC2, GAB3, HK3, HOMER3, ORAI3, PCNX1, PTPRT, RSBN1L, SLC22A5, SNRNP25, SPMIP9, SSC4D, SSX2IP, STAC, TACC2, TMEM108, UBTD2, UIMC1, ZNF235, ZNF564

Column: 6657397.f1.docx-2-Gene_symbol
Genes (39): ADAMTS16, ANKRD27, APCDD1L, ATXN2L, C1QA, C1QC, CCDC125, CCNJ, CLEC4A, CRY1, DCLRE1A, DDX46, EIF3A, EME1, ESM1, EVL, FES, FNDC4, FRS2, FUNDC2, ITGA10, KLHDC8B, KLRG1, LMO2, M1AP, MARCO, MTREX, NVL, PDE4A, PKNOX1, PRELID2, PSMB4, PTGER4, RBM27, RBX1, RPP14, SUPV3L1, TMEM161B, UTP15

Column: 6657397.f1.docx-2-Gene_symbol_1
Genes (38): AADAT, ATM, BRAP, CIMIP2A, CPA4, DDX21, DNAJC5B, FBRSL1, FBXL20, FOSL1, GABRR2, GIT1, GOLIM4, HSF4, IL7R, KCNIP3, KLF2, MDM2, MNDA, MYOG, NUDCD2, NUP35, OXNAD1, PACS1, PAPOLG, PHC3, PLAT, PLB1, RNMT, SERPINA3, SRP72, SSBP3, STXBP6, THAP12, TYROBP, UBLCP1, USP12, VIM

Column: 6657397.f1.docx-2-Gene_symbol_2
Genes (38): ACER3, AXL, CAVIN3, CCDC59, CENATAC, CFL2, CLDN5, CREM, CYP2R1, DENND6A, EIF5B, EMSY, ESCO1, EXOC3L2, FFAR3, FLCN, GABARAPL1, GTSF1, IFT81, LRP6, MAPK8IP2, MMP19, MXRA8, MYH9, NFAM1, PEA15, PER2, PSMC3IP, PUS7, RALBP1, RASAL3, SMO, TAMALIN, TM2D2, TMPRSS6, TXNL4A, USP14, USP25

Column: 6657397.f1.docx-3-Gene_symbol
Genes (37): ADGRV1, AGGF1, ALDH5A1, AP5B1, APAF1, ARHGAP8, C5AR1, CD14, DNAJC22, FYN, GXYLT1, IGFBP6, JUNB, MARCHF5, MOCS2, MRPS30, MZF1, NCALD, NTN1, PAMR1, PAX8, PAXBP1, PDCL, POLR2B, PPP4R2, PRAF2, RAB11A, RASGRP3, S1PR2, SLC25A14, SMAD5, SSTR3, TRAPPC13, UBAP2, WDR75, ZDHHC8, ZNF639

Column: 6657397.f1.docx-3-Gene_symbol_1
Genes (38): ABITRAM, ADAMTS10, AIF1, AK3, ANXA1, ARHGAP33, ASTN2, CCM2L, CD33, CDC7, ECM1, ETAA1, GPAM, GPSM3, IFT54, IL33R, LDB3, LYST, MED18, NEK4, P2RY6, PAQR3, PARK7, PI15, PIK3R2, PPHLN1, RIOK2, RO60, SLC44A1, SLU7, SNX11, SYNDIG1, TENT5C, TMEM41A, TSC1, TUBD1, ZMYM1, ZNF582

Column: 6657397.f1.docx-3-Gene_symbol_2
Genes (38): ACTR10, ADAMTS4, ARID5A, CD40LG, CRMP1, DCUN1D1, FHL3, HIC1, HS3ST3B1, JUP, KCNAB1, KIF3B, LSP1, MAB21L2, MRPS25, N4BP2, NOC3L, OR7C2, PAIP1, PALMD, PLA2G3, PLPPR2, POLR1B, RAD17, RDH13, RNASE3, ROGDI, SBNO1, SLC6A2, SMARCA1, SNED1, SOX15, TAMM41, TGM2, TRIM37, TTC17, WDR27, ZCCHC10
